Paper: PMC6557608
Source: Rummagene, which extracts columns of genes from supplementary tables. Genes are given as human symbols even where the study used another organism, and not in the table's order.

Column: kepi-14-02-1580111-s001.xlsx-Sheet1-Unnamed_3
Caption: Supplemental Material
Genes (355): CPNE2 FGF2 SGTB CPAMD8 SYT7 ST14 TRAK1 PURG SH3BGR MAPRE3 MAD1L1 ZNF750 NCOR2 MACIR TCERG1L KCNQ1 ITPKA ISM1 CTNNBIP1 QSER1 ATP8B3 CNPY1 BANP SRF MAPK15 STARD13 RIOX1 NIPAL2 KIF2B MARVELD3 DOCK3 PRDM16 TRIM24 RGR CLEC16A ROR1 ELAPOR2 ABLIM3 TFCP2L1 RBM38 IFITM10 RNFT1 INPP4B CIB2 NRXN3 TTYH1 RAB20 TRIM40 OR12D2 MATCAP2 TCF7L1 ADAMTS2 TGM3 PKDCC IQCK IQGAP2 TRPC3 IL15RA EBF3 ABHD12B ASTN2 CYFIP1 GDF3 DNMT3A GCN1 FRAS1 XKR9 PRKCE GTF2H4 CHGB ARID1B AIFM2 NMRK2 RAI14 EGFL8 EVA1B COL18A1 ITPRIP MEGF6 KIF25 NAGK METTL4 POR RGS10 NOX5 SREBF1 TRIB1 SPTBN1 PUF60 TRIM15 PBOV1 MERTK LCLAT1 DNAH11 LRSAM1 CCAR2 STIMATE-MUSTN1 PTPRN2 GIPC3 RNASE11 ATXN1 CPM THOC6 CDC25C SIX1 LRRC58 CCDC88C MARCHF10 CNNM3 CMIP FCRLB CYP4A22 CACNA2D2 IL22RA1 CALD1 AKR1B1 SMAD1 ZNF622 KAT6A GPX5 BTNL9 AGXT TERT MACROH2A1 MAPK7 TMEM254 MIB2 CEP72 MIDEAS GRB7 BDH1 GAPDH CD207 TUB GOLGA4 OVCH1 FER RBFOX1 MBP PRKAR1B IL17RA TBC1D2B TNFAIP8L2-SCNM1 PDLIM5 PNPLA7 SH2D5 RNF11 SNRNP48 COQ2 ALG9 PSIP1 SPSB2 SORD TNFRSF21 SLC45A1 RAB3D LIPE CDK11A LRRN2 ASAP2 EGR3 SLC35B4 NPR3 ADARB2 CDH26 DDA1 STARD9 ARHGEF2 FAM3D IGSF9B FYN GABBR1 SERINC5 ZNF580 TRMT61B CACNB2 LDLRAD3 FCRL2 CFAP20 MICAL2 DAB1 HEG1 REEP6 SAFB COMMD3-BMI1 VTI1A NSD2 PDLIM7 DES GSE1 RAD51B PTPRU TTBK2 ARHGAP18 NDUFA3 EFNA4 MED27 HIVEP2 TMC8 RANGRF CHMP4B BHLHA9 GPSM3 CELSR1 TNRC18 KRT6C MINDY4 TFPI2 MCFD2 DUXA SDK2 BAIAP2 MYCBP ZBTB18 KMT5B FKBP8 KCNK3 GTPBP2 SP1 MGAT1 OR3A2 FGF6 TOB2 SMC3 ALDH4A1 LRMDA TATDN1 MCM6 LARGE2 ENOX1 KIF27 VAMP4 LYN RBFOX3 MICU1 MRPS22 INPP1 DLGAP2 DPP4 CTTNBP2 JADE1 ACTR5 RTN4 PPTC7 OLFM4 CABYR CAV1 HTRA1 TMEM72 MYT1 BCL2L11 UVRAG PARP15 MTCL2 TMEM8B TMEM201 FBXL18 EYA2 LSR RBFOX2 ARHGEF4 NCDN GPR146 EEPD1 ACOX3 KCNH7 MEN1 FOSL2 DST BARD1 PROM2 TPPP2 CYB561A3 DNAJC9 CYRIB TMEM94 ARHGEF10 SLC25A40 TMEM154 ADGRF5 KLHL29 ZNF607 DPP10 SEMA6D CMTM7 RAB5IF SWI5 ZNF536 SAMD12 PMS1 LZTS2 SH3RF3 RGS12 BMPR2 TNFAIP1 MTHFSD TENM3 CTPS1 DHX16 LSP1 NKAIN1 CDH15 JARID2 BACE2 NDRG2 ZNF706 COPZ1 PLEKHH1 RAB3B SEMA4D ADAMTSL3 COL11A2 ZNF735 STING1 ABCA5 DCBLD1 TBKBP1 OLFM2 TESC PRELID3A MARCHF1 PNMA1 SSBP4 CPD KCNH2 GPIHBP1 TXNDC11 RPS6KA5 ZC3HC1 SLC35F1 MATN2 LRP8 VEPH1 LPGAT1 GCOM1 FRMD5 SGCA TNK2 HHIPL1 MYT1L TSPAN18 CIT SP5 TBX6 HOXA3 WDR48 C6orf141 GRM2 TTYH2 OCA2 CPAP PLTP SLC66A1 MAST4 FCN3

Column: kepi-14-02-1580111.nxml--Gene_Location
Caption: Twenty-two genes (**Table 3**)  Genes with multiple significant CpGsGene/LocationLPGAT1CTBP1-AS2MGAT1GPR116TNRC187p15EEPD1TFPI2PTPRN2ERICH1-AS1ARHGEF10COMMD3-BMI1AIFM2LOC100188947TCERG1LMICAL2ENOX1PNMA1ADAMTSL3GRB7GIPC3DDA1
Genes (51): ALDH4A1 TPPP2 GDF3 PTPRN2 PBOV1 KIF2B TCERG1L TMC8 GPIHBP1 CCDC88C CPNE2 RAI14 PROM2 ARID1B GAPDH NPR3 GSE1 CYB561A3 RGS12 SH3BGR RBFOX1 LRRC58 SH2D5 ZNF607 TTYH2 TNRC18 FAM3D CDH26 RNFT1 PUF60 MGAT1 RAB5IF GABBR1 GPSM3 AIFM2 COL11A2 PRELID3A CIB2 TRIM40 MACIR ATP8B3 ARHGEF4 SP5 BANP INPP4B PTPRU THOC6 SGTB MCM6 CPAP CTPS1

Column: kepi-14-02-1580111.nxml--Unnamed_0
Genes (19): MICAL2 GIPC3 DLGAP2 ENOX1 PNMA1 PTPRN2 DDA1 EEPD1 AIFM2 ADGRF5 TCERG1L MGAT1 GRB7 TFPI2 ADAMTSL3 ARHGEF10 COMMD3-BMI1 LPGAT1 TNRC18
